Paper: PMC7814279
Gene lists read by software from the paper's tables and supplementary files (Rummagene). Names were converted to human gene symbols, whatever the organism studied; row order is not kept.

Column: ott-14-413.nxml--Gene
Caption: the formation and development of various tumors. First, the expression levels of these regulators (**Table 1**)  Expression of the 13 N6-Methyladenosine (m6A) RNA Methylation Regulators in Renal Cell Carcinoma (RCC)ControlUp-regulatedFTOYTHDC2METTL3RBM15YTHDF1ALKBH5WTAPKIAA1429Down-regulatedYTHDC1HNRNPCYTHDF2METTL14ZC3H13
Genes (13): ALKBH5, FTO, HNRNPC, METTL14, METTL3, RBM15, VIRMA, WTAP, YTHDC1, YTHDC2, YTHDF1, YTHDF2, ZC3H13
